Paper: PMC12261710
Gene lists read by software from the paper's tables and supplementary files (Rummagene). Names were converted to human gene symbols, whatever the organism studied; row order is not kept.

Column: 12887_2025_Article_5893.nxml-Table_1-Gene
Genes (7): PSD3, MAPRE3, CHIT1, TCEA3, CRIM1, SEC14L4, C12orf75
